Paper: PMC7961173
Source: Rummagene, which extracts columns of genes from supplementary tables. Genes are given as human symbols even where the study used another organism, and not in the table's order.

Column: 204_2021_3011_MOESM10_ESM.xlsx-Sheet2-Unnamed_2
Caption: Supplementary file10 (XLSX 1915 KB)
Genes (28): SMAD4, MCM2, CHEK2, SMAD2, MCM5, CDKN2A, SKP1, CDKN1C, GADD45A, ANAPC5, CDK7, CHEK1, CDC26, GADD45B, STAG2, MCM7, CDK4, CDKN2B, SMAD3, CDK6, MCM6, SKP2, CDKN2D, CDK2, MCM4, MCM3, CDK5, ANAPC7

Column: 204_2021_3011_MOESM9_ESM.xlsx-Sheet2-Unnamed_2
Caption: Supplementary file9 (XLSX 1957 KB)
Genes (16): BIK, FADD, XIAP, BCL10, RIPK1, BAX, CASP8, TNFRSF12A, CASP9, APAF1, TNFRSF1A, DIABLO, TNFSF12, CAD, BID, BCL2
